Gene lists read by software from the paper's tables and supplementary files (Rummagene). Names were converted to human gene symbols, whatever the organism studied; row order is not kept.

Genes (34): NAGLU, ATP11A, EHMT1, ITPRIP, ALS2, PTGES, STAT3, VGF, CLIC1, URB2, WRAP53, DST, TRIM44, POGLUT1, ARFGAP3, ARL8A, ANXA6, NBEAL1, CLINT1, RAC3, C2orf69, PSMA4, CHMP2B, ACSL3, RABAC1, FERRY3, YTHDC2, POLR3A, C18orf21, CASP6, PPP6R1, KPNA4, MCAT, GNG12
Column: pr3c00632_si_001.pdf-73-LRWD1

Genes (34): PRPF39, SPAG5, CCNA2, RGL2, SLC25A5, PRKAR1A, ELOB, NDUFA3, PHF20, EEPD1, VAMP8, CHD7, RBL1, EPM2AIP1, DAPK3, RNF223, TAOK3, COPA, ATP9A, SERINC1, RPL31, PSPC1, SSU72, EPHX1, RSPRY1, NUCLEOLIN, MAML1, WDR73, CDC50B, TRAPPC12, SH3TC1, NPEPPS, SRSF2, PRXL2C
Column: pr3c00632_si_001.pdf-74-HSPA4L

Genes (34): PIKFYVE, NARS2, CCDC71, WDR3, MAK16, DYNLT1, STAT5B, ARPC1B, MITD1, TMED8, KIF22, YTHDF3, GALNT2, ZBTB7A, NDUFV3, LARP6, EXD2, INF2, MGST3, COX6C, PPP1R35, RAPH1, IFNGR1, BLOC1S4, PACSIN1, PAK2, PRR14, ACSM3, EID2, COPS7A, NOVA2, USF1, PGM1, SETD1A
Column: pr3c00632_si_001.pdf-75-CSTB

Genes (33): PSME3IP1, NOMO1, ADA, RAB23, MARS2, RIOK1, CYRIA, SLC20A2, PRPF40A, MINDY4, TUBB1, LOXL4, GALT, KAT14, MIB1, NDUFA2, AHR, RPL35, CHP1, MLLT1, GALM, WASHC4, GSTM1, ICE1, ZMAT2, CFAP97, IFT140, ATXN1L, BMI1, HNMT, NEK9, MTR, ACSF3
Column: pr3c00632_si_001.pdf-76-CCDC127

Genes (34): MAOA, MPHOSPH6, INTS1, PSMC1, ZDHHC18, TPRN, SDHAF3, EIF2B4, ZNF736, FBXO30, ZHX3, CNN2, EIF6, KCTD12, SNRNP200, PPP1R15B, EXTL3, RELL1, HINT1, POP4, ZNF264, SNRNP48, COG6, RAD18, ITGA1, CPNE3, MED26, STN1, LIN37, C2orf76, MSN, HPDL, C1orf210, TMEM165
Column: pr3c00632_si_001.pdf-77-AIP

Genes (34): RPP25L, PPP1CA, GNPDA1, DNAJB6, PPIG, VSTM2L, HSP90AB1, SSBP1, MRM3, DPP7, TMEM102, DCPH1, CROCC, KGD4, RFXAP, KDM1A, PDCD5, CASZ1, ABCA3, TPM4, ZNF316, SERPINF1, CHMP2A, PSMC2, ATOX1, ZNF277, ARMC9, TDG, EIF2D, KIF4A, ADIRF, TMED5, NOSIP, MLLT6
Column: pr3c00632_si_001.pdf-78-PPP1R13L

Genes (34): GRB2, MRTO4, LAMC1, DYNLL1, WDR74, CCND1, DNAJB1, APOOL, OSGEP, PPL, ELOVL1, ATP1B3, MYO9B, GRPEL1, SYTL4, RPS6KB2, TFB1M, E4F1, TFAP4, SEC23B, PRKRA, TMEM163, SEC11C, SAFB2, CTTNBP2NL, RDH10, MRPS12, STT3B, PPP3R1, COPS6, ZNF280C, SNTB1, SNW1, EMC2
Column: pr3c00632_si_001.pdf-79-PYURF

Genes (34): SLC30A1, MVK, CHD8, POLR2K, SLC67A2, OGFRL1, NOP56, FSD1, HEXB, HOMER1, RINT1, ADSS2, MED13L, ERC1, METTL5, UCK2, PKM, KEAP1, FAM110C, UTRN, VAT1, ZFPL1, PHGDH, ACOX2, TPBG, ARHGAP29, MRPS34, PARK7, PLEKHF2, AJUBA, TOMM22, POMK, ALG11, PARVA
Column: pr3c00632_si_001.pdf-80-AHDC1

Genes (34): RELCH, GFPT2, RPF2, RNPEP, NAGA, PWP1, OCIAD1, C5orf24, MT1F, TNFRSF6B, ANKZF1, DUS4L, HNRNPDL, SPRYD4, STK4, GTF3C4, ATP13A3, CCDC85C, GLB1L2, GNPNAT1, ZNF777, MRPS7, GLUL, WIZ, CBLL1, ASS1, HSPA8, QARS1, TMEM184B, SLC35A4, YEATS4, RPL34, TMEM185B, FOXK1
Column: pr3c00632_si_001.pdf-81-ALDH2

Genes (34): TMPO, EMC8, WBP11, TSN, NAA25, CHMP1B, RPUSD4, VPS18, TGFBI, SND1, COX14, DPM1, UTP6, PCDH1, EMC7, RFT1, ZZEF1, ITPKA, CTBS, PTDSS1, TAF3, CASP8AP2, HSPA9, SRD5A3, ALKBH1, ELP4, SCO1, PPA1, CWC22, PLIN2, ZNF526, CENPV, RETSAT, MCCC2
Column: pr3c00632_si_001.pdf-82-SYF2

Genes (34): KNTC1, SCLY, C19orf47, RAC2, SPR, PFDN5, EGFR, ISCA2, CLIC4, STAT1, SF3A1, MAPK8IP3, RMI2, PWWP2A, GTF2F1, MTMR1, FADD, PFN2, MKI67, ANKRD22, AARSD1, TWNK, FAM117B, COL4A2, MCAT, LSG1, GALE, BEND3, AFG2A, RBIS, TPT1, ISG20, BORCS6, CTCF
Column: pr3c00632_si_001.pdf-83-ATP5MG

Genes (34): FITM2, DR1, DOCK5, PSMD2, SYK, CPNE2, PLOD3, GALNT1, ETF1, ABCD4, MVD, IRF6, MCAT, METTL14, IMP4, C19orf53, TSPYL1, JAG1, ZDHHC13, MTIF2, ANAPC1, GET3, CDC42BPG, EXOC3, SAPCD2, SRGAP2, MRM2, B3GNT3, DDX51, SPTLC1, TIGD2, ZFP36L1, TP53RK, BAG4
Column: pr3c00632_si_001.pdf-84-ZC3H8

Genes (34): CDK1, NT5DC1, FDXR, RPS15A, PRRC2A, CA5B, ARHGEF16, MT4, TTC1, WDHD1, LAMB3, OSTF1, TMEM14C, ZNF629, POLE3, CAAP1, U2AF1, EPS8L2, AGPS, SF3B1, CHMP1A, CUL3, XPC, TYMS, HJURP, PPP1R10, GMEB2, COMTD1, NPM3, SLX4IP, MSRB2, SF1, NCAPH, C3
Column: pr3c00632_si_001.pdf-85-SOCS6

Genes (34): MTCL1, ARHGEF17, LLGL2, MAPRE3, TM7SF3, GPT2, CST3, PRPSAP1, BRD9, DDAH1, IRAK2, PXMP4, SNRPC, TCP11L1, TRNAU1AP, BET1L, SLU7, PDZD8, ERICH1, ETNK1, FAF1, RAB7B, PRPF4, FBXO45, RRP1B, EIF1AX, DARS1, SLC35F6, ELK1, SH2D4A, ANKRD39, PPAN, CUEDC2, CGGBP1
Column: pr3c00632_si_001.pdf-86-VIL1

Genes (34): NOC2L, RPL36AL, MIEF1, NCBP1, GOLGA3, GOLIM4, SERPINA3, TIMM21, GM2A, ERO1A, RMDN1, TIMCC, PCNA, SYT1, TXN, RMI1, DDT, CAPZA1, CHCHD3, PCLAF, TTC27, DHRSX, MAD1L1, PPP2R3C, MRPL28, JADE3, MDP1, DSP, FUCA2, SSR4, UBL5, MSX2, OAT, POGLUT2
Column: pr3c00632_si_001.pdf-87-GCDH

Genes (34): NPC2, PSMD4, STAM2, CHAMP1, LTV1, PLEKHA2, NMT2, DCAKD, CHDH, ARHGAP26, SIVA1, CCDC102A, FOXRED2, DPYD, SLC30A9, ACAD9, DIP2C, NSMCE2, VSIR, ATG3, WARS2, FARP2, AKR1C1, TMCC1, FXR1, USP14, RAB13, EDC3, MTCL2, GTF3C3, ATP5F1D, H2BC14, GTPBP4, SEPTIN5
Column: pr3c00632_si_001.pdf-88-GOT2

Genes (34): DGKA, MIMS2, ZNRD2, GAS2L3, FKBP10, DNAJC2, ADI1, SMG5, ATP5PD, KBTBD2, BRD7, FOCAD, ZNF706, PALM3, LMTK2, COXFA4, PIAS4, DHFR, SPCS2, SEC61A1, PTGR3, AAMDC, MEPCE, NDC80, PET100, MSH2, TRAPPC4, HEXIM1, ZCCHC9, BRAF, LPCAT4, EIF3F, TIMM17A, APBA3
Column: pr3c00632_si_001.pdf-89-ELMO2

Genes (34): UPF2, RRS1, LYN, MANF, RPS15, NUP205, HOXB9, BRIX1, DNPEP, BROX, TFRC, SNU13, NAA16, MACC1, S100A13, ACO1, PPP4C, NSMCE1, TP53I11, MRPL22, BUD13, KCNN4, RTN4, KRT9, NIPSNAP1, ESRP2, FBXL17, SDF2, RHOG, PPP1R14C, ATAD3B, ARPC2, TTI1, LPGAT1
Column: pr3c00632_si_001.pdf-90-NTAN1

Genes (33): FOXC1, GNL1, RFWD3, TTLL12, SPRY2, COPG2, PDIA5, TARS1, CCNB1, SH3BGRL, TMEM67, AGL, P3H1, CDK13, IQGAP3, CAMKMT, RSAD1, FCHSD2, COX7A2L, MRPL14, TIGD1, CDC34, UBE2G1, NONO, APOH, RBM12, UBL3, EIF4A1, TRIM38, KHNYN, SMG1, HDHD3, FKBP4
Column: pr3c00632_si_001.pdf-91-CCNT1

Genes (34): RPS16, NOL9, CYFIP1, TGFB1, GRPEL2, ACBD7, RFLNA, BACH1, CFAP99, EAPP, GAPDH, SENP1, TSLIG1, DCLRE1A, CAMK2D, WASHC5, ITGB6, C1orf52, LEMD2, FUBP3, NCOR1, ZNF3, OSBPL11, CA2, SPART, C18orf32, FAHD2A, POLR1D, GNL2, ZNF594, IGHMBP2, ME3, CDK6, STS
Column: pr3c00632_si_001.pdf-92-MRPL41

Genes (34): TBCC, RAB3B, STK17A, MAVS, PGAP4, TPMT, VASN, LMO7, IK, YRDC, KPNA6, FBXL18, IP6K1, PELO, NOP16, TEFM, SEC24C, NRGN, GNAI3, STK25, NUS1, TSTD2, CEP135, CDA, EP300, NENF, CLDN1, CDC40, PALS2, GRHPR, INPP5A, GPD2, POLRMT, FIS1
Column: pr3c00632_si_001.pdf-93-RPS6

Genes (34): MRPL57, TIMM8B, CETN2, ARAP3, SLC25A17, HELZ2, MTFMT, ARFGEF3, CRABP2, IFIT2, R3HDM4, TES, NIBAN1, OPA3, TTF1, CCT7, PDE6D, ARHGAP23, MAP2K2, ZNF639, FAM20C, MSRB1, TNKS, RWDD2B, ZC3H7A, ZNF784, ADPRS, RAB31, EIF3A, ACTR10, WDR82, TXNDC9, RECQL, RRAGC
Column: pr3c00632_si_001.pdf-94-HDDC3

Genes (34): CLTB, DDX3X, S100A2, PNPT1, HSPE1, PFDN4, NIPSNAP3A, SPINDOC, MAU2, POLR2E, ACBD3, CORO1B, STX18, ZNF142, CPSF1, TUBB4B, SON, MCAM, KRT7, DPYSL5, RANGAP1, IBA57, MVP, THOC2, SFT2D3, PHLDA2, S100A11, ZBTB38, PPFIBP1, DAP3, PIGW, RAPGEF2, DTL, CPPED1
Column: pr3c00632_si_001.pdf-95-COL4A1

Genes (34): BPGM, ERLIN1, MRPL12, FN3K, IGF1R, RTCB, NUP107, QRSL1, MED20, VPS26A, NEBL, SCFD1, ASF1A, RFX1, WDR12, HRNR, NUDT8, C2orf72, XRCC6, CLK4, CBFB, NUBPL, OTUB1, TFE3, HNRNPL, WFS1, MAIP1, RPL26L1, SLK, TXNDC5, PRPF38B, TATDN2, FKBP5, CENPH
Column: pr3c00632_si_001.pdf-96-ATG4C

Genes (33): FBXL20, MAPK11, EIF3H, NXT1, COL1A2, SCAF11, TSLIG3B, HIF1AN, SSB, ACP2, SNAPC1, NOTCH2, ZNHIT1, HAUS5, GCLC, BRI3BP, DNAJC15, DESI1, LRRC8D, WWC3, HAUS3, GPATCH3, RTKN, CPT2, SH3PXD2B, FARSA, RNF31, MED7, TTC33, SUCLG1, EXOC4, APMAP, YTHDF2
Column: pr3c00632_si_001.pdf-97-GLRX3

Genes (34): TBC1D10B, RAB11B, ZFPM1, RBL2, GATM, CIC, AREG, KATNIP, SMCHD1, PUSL1, KBTBD11, FHL2, RFK, ERRFI1, RPP38, BOD1, TUBG1, FKBP1A, PTPA, IRS2, DMAC2L, WDR55, PLXND1, ZBED1, UBA5, AGR2, SSH2, CHCHD10, RAE1, SPC25, CHML, STK35, PNP, CSNK1G2
Column: pr3c00632_si_001.pdf-98-SKI

Genes (34): MTIF3, PAGR1, VARS1, DNAJC13, MX1, LZTR1, SFT2D2, KCTD9, MAP2, TCIRG1, KRT5, PSMD10, ADAM17, ARIH1, ASCC3, ZNF703, NEDD4, SP6, CPVL, OTULIN, FBXO44, ABCF1, CSNK1E, COMMD10, MYO1D, LAMP2, NOAZFP, HPRT1, LHPP, BABAM2, ZNF267, AAGAB, TMA16, ATAD5
Column: pr3c00632_si_001.pdf-99-TUFM

Genes (34): HPS6, RPSA, TECR, EIF4EBP1, RAB11FIP1, ESCO2, PHF14, TRIM8, SLC2A1, TNFRSF10A, BLZF1, PDLIM4, TIPRL, MARCHF5, MRPL20, IDE, TTL, FAM110A, MRPS5, DBF4, RHPN2, BCL2L15, AP5B1, STXBP3, CISD1, IFT25, RPS26, FURIN, S100A4, PTPN9, RPS12, DHRS7B, ZNF467, PPIA
Column: pr3c00632_si_001.pdf-100-ATP11B

Genes (34): MLKL, ACTBL2, LYRM7, ARL14EP, RPS4X, PLA2G4A, HECTD1, SPOUT1, CHM, TOLLIP, PHLDB2, BLM, GTPBP10, UFC1, MAF1, SF3B6, TLE1, SPTY2D1, DNAAF10, RUVBL2, KPNA2, ATF1, F2R, MYOF, WASHC3, MDH2, BCL3, ATP6V1C1, PRNP, PMS2, FLII, DHX37, SLC25A24, TRAFD1
Column: pr3c00632_si_001.pdf-101-ZNF771

Genes (34): LYAR, PRKAB2, NES, ZSWIM9, EEFSEC, RRP12, FASTKD1, WDR45B, TRIP12, MBNL1, SH3RF1, RPL7L1, MELTF, AKR1C3, SPATS2, SH3BP1, CNIH4, TMEM68, COA5, GGCT, ADH5, TMX4, TASOR2, GSPT2, TRIM56, CRKL, SKIC2, AATF, DBN1, HECTD4, HPCAL1, WDR25, EHHADH, CHTF8
Column: pr3c00632_si_001.pdf-102-NUCKS1

Genes (34): ZXDC, PPP1R21, STK10, NXN, BCAP29, GALNT12, MT2A, PDP2, TAF1A, HLCS, REXO1, PABIR1, CDC42SE1, PPP2R3A, RAD54B, PSMB10, ANP32B, WNT11, LRRC14, GOLGA4, NFIL3, CAND1, SMIM26, EIF2S1, ANKRD13A, UTP14A, AGPAT5, RAB38, MNT, SLC5A3, PDCD11, C17orf75, PLSCR3, NUP37
Column: pr3c00632_si_001.pdf-103-DDX21

Genes (34): TERF2, NEDD8, DNAJA1, RPL22L1, HES1, DMXL1, MRPL43, FAM91A1, EPS8, TRMT44, HK2, LGALS3BP, KLK5, TMEM39A, RIMOC1, TMEM205, NOC4L, MBLAC1, YWHAH, COX5A, RIPK1, CUL1, BCAR3, PHF5A, SKIC8, UBLCP1, GCN1, FASN, IMP3, BCLAF1, ADNP2, ZBTB2, WDR19, RCC2
Column: pr3c00632_si_001.pdf-104-EEF1AKMT2

Genes (33): LIG4, SELENOS, SIKE1, PECR, TWSG1, ERLIN2, METTL3, PLG, LARS1, A2M, RNF167, USP32, SCML2, CYB5B, RETREG2, PIK3R2, TTF2, VPS51, FUCA1, GSDME, AMBP, PDXP, MMS22L, ZFAND5, NDUFA9, IDH1, BLOC1S3, DPF2, RNF25, SOX9, SLC38A2, CHURC1, TEAD3
Column: pr3c00632_si_001.pdf-105-RAB10

Genes (34): ZNF24, RRP8, CBX6, SELENOT, JPH1, PSMD6, NFXL1, TF, NCK1, SPAG7, PPP2R2D, MYORG, CALR, TADA1, MTOR, TMEM35B, RALBP1, DCPS, WDR11, SHROOM3, ZMPSTE24, EEF2K, ZNF428, AGO3, PPHLN1, MAZ, DCP2, TRAPPC1, DAP, SCYL2, NAA20, HMCES, MATR3, CWC15
Column: pr3c00632_si_001.pdf-106-ZNHIT2

Genes (34): COPS4, MEAK7, PCYOX1, SPG7, NRAS, USE1, PEX1, SURF6, RGS10, UROD, SHCBP1, SNX16, SNAPC3, ZC3H12A, RPS11, EPHA2, SPINT2, FIG4, PLEKHA6, MRPL51, THUMPD3, NUFIP2, ALG2, KIF11, PAFAH2, FCGBP, UPP1, ZNF787, VBP1, HDGFL3, PACS1, DDRGK1, CASP3, MACROH2A2
Column: pr3c00632_si_001.pdf-107-CAPN5

Genes (34): GPCPD1, TOMM34, RERE, PHYKPL, PTPN23, TMEM59, RPL10A, SDHA, AURKAIP1, AGPAT1, ANKMY2, ATP5IF1, KRT12, SLC15A4, XXYLT1, HASPIN, SRPRB, SEPTIN9, ALKBH4, BCCIP, ALG12, DNAJB11, MRPL32, ARMCX3, AAAS, RPL27A, DNAJC1, TAF4, ZSCAN21, GLA, MRPL15, HEBP1, MED29, MYO1C
Column: pr3c00632_si_001.pdf-108-CLASP2

Genes (34): NIT2, GOLGA1, RBM4B, SRSF9, USP4, NDUFA5, PTGR2, LGALS3, SACK1B, TSG101, KIFC1, AP2S1, TOMM70, SARS1, GNL3L, PRPF31, ARL6IP4, PRSS22, ACAP2, TFIP11, MRPL18, TMEM186, SNRPD2, RPS27L, RPL18, FAM222B, HDDC2, PGLS, CIAO2B, LYPLAL1, CDC42, HAUS2, XPO5, EML4
Column: pr3c00632_si_001.pdf-109-HNRNPA0

Genes (34): ORC1, SNTB2, DUSP11, DEGS1, FAM234A, GGH, VPS29, APOBEC3C, SMNDC1, SLC7A11, PSMD7, GSK3A, VGLL1, AUH, KTN1, GPATCH11, RPL32, AP3M1, MIDEAS, ALDH16A1, WDR75, ARHGAP12, TTC17, CYB561, UBAP2, CSNK2A2, SIX4, PSME4, PSMB7, TNFAIP2, PSMA6, TUBB2A, CAT, ETFDH
Column: pr3c00632_si_001.pdf-110-C5orf22

Genes (34): KRT14, TGFBRAP1, UBA6, ETS2, TTC21B, CNOT3, AFDN, RHBDF1, CPNE8, NUDT2, PLS1, DNAAF2, RPS19BP1, GTF2A2, ITFG2, DCUN1D1, ERMP1, KIF2C, DDX6, FARS2, COX19, CIRSR, NHLRC2, DNAAF9, RBAK, SORD, PPT1, GDPGP1, AP1G2, COA7, TERF2IP, TKFC, ZFP36, TCP1
Column: pr3c00632_si_001.pdf-111-KLHL26

Genes (34): RPL5, PRKAB1, ALDH1A1, CEP192, ARIH2, DES, HDAC2, SCD, PSMC3IP, KPNA1, GLRX5, POGLUT3, WDR18, LEMD3, LPCAT2, DHX9, NSUN2, HMGN4, TIMM10B, LRTM3, GEMIN7, ZNF275, RPL37A, HYOU1, LARS2, BLMH, ZC2HC1A, TRPV2, CNPY2, GAA, VEZT, VPS35L, GET4, C1RL
Column: pr3c00632_si_001.pdf-112-RANBP2

Genes (34): MRPS21, CMC2, CTDP1, DHX34, VDAC3, PACSIN3, SEC22A, CLPTM1, PYGO2, CHAF1A, ATP6V0C, UBTF, RNF20, FICD, ABCB10, TARS2, ROCK1, UBE2O, MECR, SLC6A6, SLC25A19, YLPM1, CRTAP, ZMYM3, TAF5L, MISP, AHSG, AKAP5, MCUB, ARFGEF2, GINS2, METTL1, ARGLU1, CHRAC1
Column: pr3c00632_si_001.pdf-113-MPC2

Genes (34): SLTM, ANK2, PXDC1, FKBP15, PRRC2B, VPS26B, ZBTB46, AIFM2, HTT, HNRNPA1, ISG15, SAP30, SLFN5, NAA15, HMGA2, GARS1, HERC5, ERCC6L, PFDN2, POLR2F, SENP3, CCDC134, GEMIN8, MRPL36, ABTB2, SLC25A11, QTGAL, ZNF324, FBP1, CD151, AFP, NMD3, MAD2L1, USP11
Column: pr3c00632_si_001.pdf-114-RRP1

Genes (34): SMIM19, MYO5C, CSRP1, MCAT, CAB39, TMT1B, GNA13, LY6D, TPPP3, OSER1, COPG1, RLF, KNSTRN, C1orf174, LPCAT1, STIM1, UQCRC2, FOXO1, SAMD4B, HSPA14, OARD1, PSMB1, PABPC1, DHX57, CCDC12, EEF1A1, PKP4, ILK, TRIM28, RCL1, HGH1, ATXN7L3B, OSBPL1A, TRIM16
Column: pr3c00632_si_001.pdf-115-SEC23A

Genes (33): F2, HMG20A, DNAH7, PI4K2B, KLHDC10, AS3MT, TUBB, ANKRD11, POLG2, ATP6V0D1, MLH1, RLBP1, SRCIN1, WDR41, ZNF696, GTF2E1, S100A14, DCAF13, SART3, LRRC57, GEMIN6, TMEM115, RMND5A, SDHB, ACCS, CSNK1A1, DENND11, UTP18, CLDN11, EZR, KLK6, LMCD1, MICAL3
Column: pr3c00632_si_001.pdf-116-TCF20

Genes (34): NUP210, EBP, ERO1B, ASB1, CAV1, DCTPP1, PLXNB2, NDUFV2, CHD6, MAPKAPK2, CENPI, PPIL1, MRPS31, DNMT1, ATL3, NDUFA12, NCAPG2, UAP1L1, CAPN1, ACO2, STX8, GGNBP2, CTDNEP1, POLG, AVL9, NACC2, ARFIP1, EHBP1L1, MPI, TRAF7, GLS, AAR2, DUT, CHCHD1
Column: pr3c00632_si_001.pdf-117-TMEM179B

Genes (34): PLK1, SACK1H, HSD17B11, GPD1L, GGCX, WWTR1, DHRS1, NNT, NUDT19, STK32C, CISD3, MTF1, ANKRD26, MID1IP1, PLBD1, EXOSC3, MTAP, E2F8, PRKACA, PTRH2, EPHB3, CPSF3, MPC1, UNC93B1, LRCH4, ZNF518A, MTARC2, STK38L, DTX2, NEK7, ZNF622, HNRNPA3, SUDS3, BAG2
Column: pr3c00632_si_001.pdf-118-ZNF592

Genes (34): RACK1, GTF2H4, AHCY, FANCC, SPTBN2, PFDN1, CYB5R1, FBXW4, L3MBTL2, MIMS1, PHKA2, RNF168, SNAP29, YY1, YIPF2, HYPK, CDC37L1, ERP29, SUPV3L1, TUT4, IFT74, MARVELD3, SKA2, MTG2, TMEM43, PEX19, C5orf15, C9orf78, RAVER1, C9orf43, SNX9, ELP1, FEM1B, RETREG3
Column: pr3c00632_si_001.pdf-119-TAF9

Genes (34): GDF15, SLC33A1, PLCG2, CHST14, ANGEL1, KDM1B, AP3M2, SLC2A3, THRAP3, LRRC8E, NCBP3, CRAMP1, ROCK2, CEP55, ARHGAP1, RNF185, TUBB2B, THYN1, STYX, AGK, CRADD, TRMT61B, SLC25A12, MARS1, RPS3, PDLIM5, MTERF1, MGAT5, TXNDC17, SASS6, APOB, ZNF700, MAGT1, ASPHD1
Column: pr3c00632_si_001.pdf-120-CRYBG2

Genes (34): SUPT4H1, ATP5ME, RAB11A, MCCC1, MSL1, NAPG, RPL36A, ITGB1, KAT6A, MTMR6, POLR3D, DDA1, FXN, RER1, DDX20, CYP27A1, TGM2, SCG2, PMS2, KTI12, DDX55, HDAC6, CYP51A1, CCNL1, SNAPIN, CASC3, ZBTB35, WEE1, ZNF845, PDF, RPA3, INTS5, FAU, RPS19
Column: pr3c00632_si_001.pdf-121-YIPF4

Genes (33): NOLC1, SNAP23, MET, RBM47, UGGT2, EPCAM, DPP4, SUMO1, SHROOM2, GLCE, LARP4B, NCK2, COX11, UBA3, LIMD1, LDHB, APEH, INTS13, PNPLA2, EXOC6B, ASDURF, LRPPRC, AGO1, CSTF1, NAPA, ATF6, YIF1A, LSM3, IARS2, NLE1, ZMYM1, NBAS, LACTB
Column: pr3c00632_si_001.pdf-122-ZHX1

Genes (34): HYCC2, ARV1, PAFAH1B1, CBR3, PPTC7, MFSD6, LGALS8, DDAH2, DDX10, GEMIN4, USP30, PTGES2, MRPS30, IKBIP, ABCD3, SLC25A4, APIP, CHMP7, LGALSL, ELOA, TIMM44, RBM28, AGA, CRIP2, GGA2, PRKRIP1, NDUFS3, MFHAS1, ATE1, PNO1, MIX23, APOL2, TSPAN15, TFAP2C
Column: pr3c00632_si_001.pdf-123-DRC3

Genes (34): SEC63, TRIP6, SMARCAL1, MTG1, NSL1, SNRPA1, SIRT7, SAMM50, TM9SF4, CNOT7, CPSF4, QSOX1, IFRD1, PPIC, FKBP3, PES1, GTF2B, HINT3, SLC7A6, KIF18A, THAP11, PTGFRN, EVPL, PSTPIP2, SDHAF1, ZFP36L2, EPB41L4B, RAB11FIP5, BBS2, CBX8, THOC3, IER2, RABGGTA, CKAP2L
Column: pr3c00632_si_001.pdf-124-TOR1AIP2

Genes (34): SNUPN, EPB41L5, HYCC1, NDUFB6, UBR1, PRPF3, STMN1, ATG14, TRIB3, DPYSL3, LMAN2, THOC1, MRPS2, WDR5, ZNF830, PHLDA1, PDS5A, CAMK1, TUT1, MRTFA, TIMM13, DDX5, HSPB1, RNASET2, HLTF, SCRN2, PAXX, PYROXD2, APRT, UACA, TAF13, PSPH, MRPL13, POLD1
Column: pr3c00632_si_001.pdf-125-NSDHL

Genes (34): GLO1, CEBPD, MICALL1, MBLAC2, PPP1R1B, KIF5B, HBA1, FRG1, SNX8, EFNB2, ANKLE2, ZNF48, TBC1D12, DNAJA2, PGAM5, UGP2, HEATR1, ABT1, ACTR5, ZNF414, GALK1, CDK4, SCAF1, CRTC2, NADSYN1, COTL1, ACAT1, BRD4, EEF1B2, ADAM10, ICAM1, EXOSC7, RCN1, RPS27
Column: pr3c00632_si_001.pdf-126-GPAT4

Genes (34): ADO, OTUD6B, ANKRD40, KATNB1, TMEM181, NOP9, RHOF, ZNF35, KDSR, ALDH9A1, ACP6, EMC4, SUPT16H, SMC2, TRIM25, RRAGA, PIEZO1, BAG3, CWF19L1, SNX25, H2AX, PAG1, S100A10, MRPL35, CD9, ESS2, JAK2, SAC3D1, MRGBP, CCDC174, HPF1, ITGB5, ENDOG, EIF3G
Column: pr3c00632_si_001.pdf-127-OCIAD2

Genes (34): MRPL49, LRP10, NCAPD2, EIF2AK2, ATAD1, MIS18BP1, RPL26, TRAPPC10, SEPHS2, DDX49, CENPB, SNRNP27, LOXL2, SRA1, CCDC85B, ANAPC5, FN3KRP, CENPQ, C6orf132, GTPBP1, PPDPF, MGAT2, RPS17, BTBD1, VAMP3, ARFGAP2, PPFIA1, NDUFA6, EXOSC1, RRBP1, LSM7, PSMG3, BYSL, ZMYM2
Column: pr3c00632_si_001.pdf-128-KLHL25

Genes (34): MAP3K2, SEC61B, RAB8A, GSTT1, CFAP418, MISP3, RASEF, FLG, RBMXL1, HDAC4, ALAS1, ISOC1, PACSIN2, MAGED2, RPL9, DNAJB4, STEAP1, USP1, RAP1A, HMGN2, SELENOH, APOO, BOK, FSCN1, RRP15, PRDX4, GNG5, TNFRSF12A, ACYP2, BLTP3B, SKIC3, GALNT3, SIN3A, AK1
Column: pr3c00632_si_001.pdf-129-ANTKMT

Genes (34): PIGB, PRAG1, DUSP12, TMEM238, SOWAHB, YBX1, INPPL1, CCDC186, CD2AP, ZCRB1, TMEM33, RBMS2, KRT77, RBM19, NOTCH3, UBE2Z, RPS2, TIMM22, ANXA3, WDR13, TXN2, DNAJC16, DUSP23, COX7A2, SAE1, PIBF1, EEF1A2, DOCK1, METAP1D, PCYOX1L, SFT2D1, PROCR, PLA2G12A, YJU2B
Column: pr3c00632_si_001.pdf-130-PELP1

Genes (34): ZC3H7B, KIF14, CLOCK, XPO1, POLB, DOCK11, NMRAL1, ACADS, SPEN, SLC38A10, QTRT1, SPPL2A, ANXA10, WDR89, PLCB3, TPR, CYB5R2, UVSSA, SNRPD1, ATP6V1D, SEL1L, LENG1, GGPS1, RAB24, DYNC1LI1, CDKN1A, RBFA, SAAL1, DCXR, TCEAL1, BDH1, CDC42EP4, PRKCE, IER3IP1
Column: pr3c00632_si_001.pdf-131-GID8

Genes (34): PDRG1, HACD2, NCS1, DYNC2I2, HS1BP3, SIRAL2, PRR15, P3H4, HAUS1, PPIL4, VCP, EEF2, GATB, KCTD10, COPRS, ERN1, VDAC1, ITPKC, PCF11, ERICH5, TPPP, CDV3, GBP2, IPO9, HCFC1, VPS25, BPNT2, BLTP3A, DNAJA4, ZBTB14, LMNA, PRKCZ, HACL2, SGTA
Column: pr3c00632_si_001.pdf-132-AP3B1

Genes (34): NBN, ATP6V1G1, MAST3, BRAP, NDUFAF3, SNRPB2, PHAF1, RWDD4, ARPC5L, PUM3, CENPP, ACTL6A, DFFA, LRRC40, ZBTB9, C19orf33, NDUFS4, PDCD10, RFC2, PSMB2, P4HA1, PGP, HNRNPK, SNRPA, HMGA1, THUMPD1, TEC, SLC25A1, SNRPE, TRIP4, YTHDF1, SEMA3D, SALL2, WDR24
Column: pr3c00632_si_001.pdf-133-CS

Genes (34): ADCY9, CLUH, NOA1, LGALS7, NYX, SNCG, APPL1, MSMO1, CSRP2, HDLBP, SOWAHC, MCM5, FAM120A, CDC5L, LIX1L, MYO5B, DAZAP1, FAM111A, DOCK6, NDUFB7, GSS, STX17, BANF1, SREK1, FAH, HNRNPA2B1, VAMP2, LZTS2, CTNNBIP1, NUDT21, ZCCHC24, CNOT6, RMC1, DRG1
Column: pr3c00632_si_001.pdf-134-MRPS33

Genes (33): MRPL33, CTR9, SQSTM1, HNRNPUL2, NUBP2, HADHB, BRAT1, LAMTOR4, ERG28, TIMM29, TM4SF1, DGKZ, PXN, POLR2I, BMPR2, DHX30, PAK1IP1, CCAR2, RPS10, DNAJC7, NAT14, RNF181, FEN1, COX5B, TRIR, MTMR10, NFKBIA, EXOSC8, TOR1B, FAM20B, IFT52, GPC1, PSMF1
Column: pr3c00632_si_001.pdf-135-ZBED6

Genes (34): ZNF148, SELENOF, RRM1, CTSD, CPTP, DPY19L4, TACSTD2, NOC3L, RNF149, TFEB, MLEC, HECTD3, MBOAT2, TAF10, POLR1E, PLEKHA3, STX12, CPLX1, PHF20L1, SRFBP1, MTREX, ARMCX2, PTS, IVNS1ABP, NAXE, CDKN2C, UBE2T, MED11, UBE2M, COL5A2, GTF3C6, BLOC1S6, EIF2AK3, COG8
Column: pr3c00632_si_001.pdf-136-WDR70

Genes (34): GPRC5A, AARS1, PCBP1, VCPIP1, ENTPD5, MACO1, KLHDC7B, CCDC86, MAEA, B4GALT5, COMMD3, CFAP20, IFFO2, QSOX2, XRN2, XIAP, MIS12, ETAA1, TTC38, SEC23IP, SLAIN2, HMGCL, TST, ZNF581, JUP, CHCHD2, NRSN2, SDC1, CARD11, ARID3A, FLOT1, LLPH, IRAK4, AP2M1
Column: pr3c00632_si_001.pdf-137-FASTKD5

Genes (34): TAF7, SIRAL1, UNC119B, MBTPS2, SRM, DCAF10, LRRC1, SFXN3, SLC30A7, MB21D2, SLC25A40, VDAC2, PRKDC, MORC3, LAMTOR1, CDKN1B, EXOSC10, SLC45A1, ZNF616, LSM2, PEAK1, CAVIN1, RPL8, ITGA2, SLC7A5, MACROD1, SLC35D1, TRMT61A, PDIA3, DDX19A, LYZ, PGM2L1, PRICKLE1, GDI2
Column: pr3c00632_si_001.pdf-138-CIRBP

Genes (27): MYADM, HIBADH, PARD6B, PPP1R16A, CYP2U1, TOE1, PDPR, XPA, PPP1R3F, FUNDC2, POGK, ERCC2, MAP1B, MCM4, PRDX6, ECHS1, INTS2, ANKRD50, EXOC8, BIRC3, P4HB, BCAS3, F5, ZNF362, ACTR2, PRCC, SNAPC4
Column: pr3c00632_si_001.pdf-139-LYRM1

Genes (77): CCN1, S100A6, CDC42SE1, VWA5A, MACROD1, DTX3L, ANXA1, SLFN5, SDHAF2, KPTN, PRKAR1B, SERPINB6, PEX19, UBE2S, CDK1, PIK3C2A, TEX264, RBM3, TGM2, IQGAP2, SEMA3A, DNMT1, NMI, SPC25, HNMT, PDPR, KRT16, CDKN1B, SERPINB1, F5, HELZ2, F2R, APOC3, WIPF3, DNMBP, PHYH, GDF15, KRT14, TUBB2A, KIF4A, CSNK1E, BRIP1, PCNA, POLE, GINS4, SYT1, FADS3, SLC20A1, CASP2, LAMB1, TYMS, DKK1, IRF9, SCD, JUNB, ADIRF, ZC3H6, ABCC2, PLIN2, FAM20C, LPCAT1, PLK2, RAP2C, DDR2, HBA1, TUBB2B, TFRC, KRT1, SART3, MAP2, NUCKS1, TMX4, DNAJB6, ARAP3, IFT25, WARS1, PFDN1
Column: pr3c00632_si_002.pdf-0-Unnamed_1

Genes (19): LRP10, KLHDC7B, PDCD10, NIBAN1, MCRIP2, HDGFL3, CCDC71L, VTN, CEBPD, IFIT3, NAMPT, CALB2, RASAL2, OASL, GBP2, MACROH2A2, STK25, APOH, PROSER2
Column: pr3c00632_si_002.pdf-1-HERC5

Genes (20): STK25, GBP2, HDGFL3, CALB2, APOH, RASAL2, LRP10, PROSER2, NIBAN1, VTN, MCRIP2, CEBPD, CCDC71L, OASL, NAMPT, MACROH2A2, KLHDC7B, IFIT3, HERC5, PDCD10
Column: pr3c00632_si_003.pdf-0-Gene_name

Genes (12): FAM20C, IQGAP2, KRT1, PFDN1, ADIRF, TUBB2B, S100A6, KRT16, CCN1, KRT14, TYMS, DKK1
Column: pr3c00632_si_003.pdf-0-Gene_name_1; pr3c00632_si_003.pdf-1-Gene_name_1

Genes (12): VTN, PROSER2, RASAL2, CALB2, OASL, GBP2, MACROH2A2, HDGFL3, NAMPT, MCRIP2, STK25, CEBPD
Column: pr3c00632_si_003.pdf-1-Gene_name

Paper: PMC10913870 (part 2 of 2)
